Source: Rummagene, which extracts columns of genes from supplementary tables. Genes are given as human symbols even where the study used another organism, and not in the table's order.

Genes (48): ACTB AHRR ASPSCR1 BRD10 CIC CITED2 COL1A1 COL6A3 DPM1 ETV6 EWSR1 FN1 FOSB FUS HEY1 HMGA2 HSPA8 IRF2BP2 JAZF1 KCNMB4 KIRREL1 KMT2B LAMTOR1 LMNA LRP1 MDM2 MEAF6 NAB2 NTRK3 NUP107 NUP160 PAX3 RCOR1 RREB1 SERPINE1 SFPQ SMARCB1 SS18 TAF15 TBCK TFG TMBIM4 TPM4 VGLL2 WWTR1 YWHAE ZC3H7B ZFC3H1
Column: CAS-114-4089-s001.xls-Supplementary_Table_S2-Unnamed_1
Caption: of the start codon of the target genes in the pcx4 vector. 13 Table **S1**  Table S1. Table S2. Table S3. Table S4. Table S5. Table S6. Table S7  Click here for additional data file

Genes (52): ACVR2A ALK ATF1 BCOR CAMTA1 CCND3 CD63 CDX1 CREB1 CREB3L1 CSF1 DDIT3 EGF FLI1 FOSB FOXO1 GLI1 GPS2 HOMER2 KLF17 LGR5 LPP MDM2 MSRB3 NCOA1 NCOA2 NFATC2 NR4A3 NTRK1 NTRK3 NUDT11 NUTM2A P4HA2 PATZ1 PDGFB PHF1 PRDM10 PRKCA PRKCD ROS1 RUNX2 SLC43A3 SMARCA5 SNRNP25 SSX1 STAT6 SUZ12 TFE3 WASF2 WDR70 WT1 ZFP36
Column: CAS-114-4089-s001.xls-Supplementary_Table_S2-Unnamed_7
Caption: of the start codon of the target genes in the pcx4 vector. 13 Table **S1**  Table S1. Table S2. Table S3. Table S4. Table S5. Table S6. Table S7  Click here for additional data file

Paper: PMC10551592
